Paper: PMC8291125
Source: Rummagene, which extracts columns of genes from supplementary tables. Genes are given as human symbols even where the study used another organism, and not in the table's order.

Column: fcell-09-612476.nxml--Locus
Caption: of limited research on their involvement in sporadic PD. We reviewed 11 PARK genes (**Table 1**)  PARK genes that are linked with mitochondrial functionSNCALRRK2VPS35PRKNPINK1DJ1ATP13A2PLA2G6*FBXO7CHCHD2*VPS13C
Genes (10): ATP13A2, CHCHD2, FBXO7, LRRK2, PARK7, PINK1, PLA2G6, PRKN, VPS13C, VPS35

Column: fcell-09-612476.nxml--Genes
Genes (9): ATP13A2, FBXO7, LRRK2, PARK7, PINK1, PRKN, SNCA, VPS13C, VPS35
